Gene lists read by software from the paper's tables and supplementary files (Rummagene). Names were converted to human gene symbols, whatever the organism studied; row order is not kept.

Genes (7): SIRT4 SIRT3 SIRT6 SIRT2 SIRT5 SIRT1 SIRT7
Column: CN-18-613.nxml--Unnamed_0
Caption: Classification, distribution, target, function, and Homologs in C.elegans, yeast, Drosophila melanogaster, which obtained of the sirtuin protein familySIRT1SIRT2SIRT3SIRT4SIRT5SIRT6SIRT7

Paper: PMC7457425
